Paper: PMC5974784
Gene lists read by software from the paper's tables and supplementary files (Rummagene). Names were converted to human gene symbols, whatever the organism studied; row order is not kept.

Column: hyy052tables4.docx-0-KRAS
Caption: Click here for additional data file
Genes (9): KIT, NRAS, PTEN, BRAF, PIK3CA, FGFR3, EGFR, AKT1, ERBB2

Column: hyy052supplementaltable1ionver1.xls-ion_ampliseq_cancer_panel_mutat-Gene
Caption: Click here for additional data file
Genes (46): FGFR2, AKT1, SMAD4, HNF1A, PTPN11, STK11, FLT3, ABL1, PIK3CA, ERBB2, ALK, KDR, CDH1, BRAF, CSF1R, VHL, CTNNB1, SMARCB1, KIT, NOTCH1, MET, IDH1, CDKN2A, MPL, FGFR1, GNAS, NRAS, NPM1, FBXW7, ATM, HRAS, JAK3, TP53, PDGFRA, RET, APC, JAK2, ERBB4, MLH1, EGFR, RB1, SMO, KRAS, FGFR3, SRC, PTEN
